Paper: PMC6508736
Gene lists read by software from the paper's tables and supplementary files (Rummagene). Names were converted to human gene symbols, whatever the organism studied; row order is not kept.

Column: pone.0216586.s008.xlsx-Sheet1-S2_Table_Definition_of_Human_Sertoli_Cell_Signature_Transcripts
Caption: and the calculations that identified them as Sertoli cell signature transcripts are presented in **S2 Table**  Definition of human Sertoli cell signature transcripts.(XLSX)  Click here for additional data file
Genes (243): ACSL4, ACTN2, ACTN3, ACVR1, ADORA1, AKT1, AMOT, ARAF, ARTN, AXIN1, B3GNT2, BCAR1, BEX4, BMP2, BMP4, BMP6, BMP7, CAMSAP3, CASQ2, CCL20, CCN2, CDH1, CDH2, CDH23, CDKN1A, CGN, CHGA, CLCF1, CLDN1, CLDN11, CLDN12, CLDN15, CLDN16, CLDN18, CLDN2, CLDN23, CLDN3, CLDN5, CRB2, CRISPLD2, CST9L, CXCL8, CYTIP, DAAM2, DDR1, DHH, DKK3, DLL1, DRP2, DSC2, DSC3, DSG3, DTX4, DUSP5, EDN1, EFNB2, EPN1, ESPN, FAM110B, FBXO41, FGF10, FGF17, FGF8, FHOD3, FLVCR2, FOXO4, FRMPD1, FSTL3, FZD7, FZD8, GADD45A, GAS6, GDNF, GJA3, GJB1, GJB2, GJB6, GLDC, GPRASP1, GPSM1, GUCY1B1, HAPLN3, HBEGF, HEY1, HMGCS2, HMGN5, HPCAL1, HRAS, HRCT1, IGSF8, INHBB, ITGA3, ITGA5, ITGB4, ITGB5, ITGB8, JAG2, JAM3, KCND1, KCNG2, KCNH2, KCNK6, KHK, KITLG, LAMA1, LAMA5, LGALS4, LIF, LIMS2, LPAR2, LZTS1, MAGEB16, MAGEC2, MAPK12, MARK4, MB21D2, MBOAT2, MFGE8, MPZL1, MRO, MSN, MYH11, MYO7A, MYZAP, NAB2, NECTIN1, NECTIN2, NECTIN4, NMT2, NOTCH1, NPPC, NPR1, NRTN, NUAK2, OLFML2B, PABIR2, PACC1, PARVB, PDE4B, PDGFB, PFKFB3, PGBD5, PHLDA1, PIK3CA, PIK3CG, PIK3R1, PIK3R2, PIM2, PKN3, PKP1, PKP3, PLAU, PLEKHH2, PM20D2, PMAIP1, PNMT, POU3F1, PRKACB, PRKAR1B, PRND, PRR5L, PSRC1, PSTPIP2, PTGES, PTPN7, RAB11FIP1, RAB12, RAB17, RAB20, RAB27A, RAB38, RAB39A, RAB39B, RAB3D, RAB40A, RAB40B, RAB44, RAB6C, RABIF, RALB, RASL11B, REEP1, RHBDL3, RHOB, RHOJ, RHOQ, RHPN1, RIN3, RND3, RNF144A, RRAD, RRAS2, SCIN, SDC4, SEMA6C, SERPINA5, SESN2, SFXN1, SH3BP4, SHC4, SIN3B, SLC18B1, SLC25A53, SLC2A1, SLC45A4, SLC52A3, SNX18, SPSB1, SPTB, SPTBN4, SPTBN5, STRA6, SYCN, SYT5, TAGLN, TF, TJP3, TLE1, TMEM163, TPBGL, TPD52, TSPAN13, TSPAN15, TSPAN17, TSPAN2, TTYH1, TUBG2, TYRO3, UNC119, VAMP1, VDR, WNK4, WNT2, WNT2B, WNT3, WNT4, WNT5A, WNT5B, WNT7A, WNT7B, WT1, ZCCHC12, ZFPM1

Column: pone.0216586.s009.xls-20180430_SertoliSubset_NHvSCO_e-S3_Table_Expression_of_Sertoli_Cell_Signature_Transcripts_in_Testes_with_Complete_Spermatogenesis
Caption: transcripts were detected when mature mouse Sertoli cells were subjected to single cell sequencing (**S3 Table**)  Expression of Sertoli cell signature transcripts in testis with complete spermatogenesis and in testes with Sertoli cell-only syndrome.(XLS)  Click here for additional data file
Genes (243): ACSL4, ACTN2, ACTN3, ACVR1, ADORA1, AKT1, AMOT, ARAF, ARTN, AXIN1, B3GNT2, BCAR1, BEX4, BMP2, BMP4, BMP6, BMP7, CAMSAP3, CASQ2, CCL20, CCN2, CDH1, CDH2, CDH23, CDKN1A, CGN, CHGA, CLCF1, CLDN1, CLDN11, CLDN12, CLDN15, CLDN16, CLDN18, CLDN2, CLDN23, CLDN3, CLDN5, CRB2, CRISPLD2, CST9L, CXCL8, CYTIP, DAAM2, DDR1, DHH, DKK3, DLL1, DRP2, DSC2, DSC3, DSG3, DTX4, DUSP5, EDN1, EFNB2, EPN1, ESPN, FAM110B, FBXO41, FGF10, FGF17, FGF8, FHOD3, FLVCR2, FOXO4, FRMPD1, FSTL3, FZD7, FZD8, GADD45A, GAS6, GDNF, GJA3, GJB1, GJB2, GJB6, GLDC, GPRASP1, GPSM1, GUCY1B1, HAPLN3, HBEGF, HEY1, HMGCS2, HMGN5, HPCAL1, HRAS, HRCT1, IGSF8, INHBB, ITGA3, ITGA5, ITGB4, ITGB5, ITGB8, JAG2, JAM3, KCND1, KCNG2, KCNH2, KCNK6, KHK, KITLG, LAMA1, LAMA5, LGALS4, LIF, LIMS2, LPAR2, LZTS1, MAGEB16, MAGEC2, MAPK12, MARK4, MB21D2, MBOAT2, MFGE8, MPZL1, MRO, MSN, MYH11, MYO7A, MYZAP, NAB2, NECTIN1, NECTIN2, NECTIN4, NMT2, NOTCH1, NPPC, NPR1, NRTN, NUAK2, OLFML2B, PABIR2, PACC1, PARVB, PDE4B, PDGFB, PFKFB3, PGBD5, PHLDA1, PIK3CA, PIK3CG, PIK3R1, PIK3R2, PIM2, PKN3, PKP1, PKP3, PLAU, PLEKHH2, PM20D2, PMAIP1, PNMT, POU3F1, PRKACB, PRKAR1B, PRND, PRR5L, PSRC1, PSTPIP2, PTGES, PTPN7, RAB11FIP1, RAB12, RAB17, RAB20, RAB27A, RAB38, RAB39A, RAB39B, RAB3D, RAB40A, RAB40B, RAB44, RAB6C, RABIF, RALB, RASL11B, REEP1, RHBDL3, RHOB, RHOJ, RHOQ, RHPN1, RIN3, RND3, RNF144A, RRAD, RRAS2, SCIN, SDC4, SEMA6C, SERPINA5, SESN2, SFXN1, SH3BP4, SHC4, SIN3B, SLC18B1, SLC25A53, SLC2A14, SLC45A4, SLC52A3, SNX18, SPSB1, SPTB, SPTBN4, SPTBN5, STRA6, SYCN, SYT5, TAGLN, TF, TJP3, TLE1, TMEM163, TPBGL, TPD52, TSPAN13, TSPAN15, TSPAN17, TSPAN2, TTYH1, TUBG2, TYRO3, UNC119, VAMP1, VDR, WNK4, WNT2, WNT2B, WNT3, WNT4, WNT5A, WNT5B, WNT7A, WNT7B, WT1, ZCCHC12, ZFPM1
